Paper: PMC2358905
Source: Rummagene, which extracts columns of genes from supplementary tables. Genes are given as human symbols even where the study used another organism, and not in the table's order.

Column: 1471-2164-9-166-S1.doc-0-
Caption: function and the pathway which in they were implicated (Table 2) [see additional file **1**]  Additional file 1Tables. Primer sequences used for qRT-PCR and gene list detected by microarray  Click here for file
Genes (8): MEST, EPHA4, CALD1, NEFM, TUFT1, CSPG4, NEGR1, PENK

Column: 1471-2164-9-166-S1.doc-1-Gene_symbol
Genes (100): GRIA3, GABARAPL1, PCSK1, PAWR, SFRP1, GALNT15, PMCH, SLC2A4RG, MGLL, IGFBP4, FGF7, TUBB3, NEFM, FASN, SYNC, PDGFA, LMOD1, EPHA4, TPX2, TPM1, GPC4, CSPG4, MEST, KCNJ15, GCLM, TPM2, GOLT1B, PENK, ECM2, TNS1, SYNM, SYTL4, TUBB6, SOCS2, BDNF, SLC16A6, KCNJ2, BMP6, NEGR1, FLNA, CLCN3, SYNPO2, SLC16A4, TUBA1C, SMPD1, COL11A1, TUFT1, KCNK1, KCNJ8, HAS3, SLC22A17, HAPLN1, MOXD1, CCNB2, PDE4B, CCPG1, AKR1C1, FKBP7, CDC42EP3, CASK, LAMA3, ACSL3, PDLIM7, FGFR2, MXRA5, PLD1, STX1A, CDK5RAP2, MYL9, LRP8, VIM, COL8A2, SLC7A8, LYPLAL1, KCNG1, MEF2A, GYS1, AREG, GFPT2, SNCAIP, SDC2, ACSL4, COL1A1, BGN, GREM2, MFAP5, ACTC1, CALD1, SYNCRIP, NETO2, CTTN, CCNA2, FADS3, ITM2B, IGFBP7, NRP2, ETV1, LYNX1, BASP1, ARHGAP6
